Paper: PMC9192210
Source: Rummagene, which extracts columns of genes from supplementary tables. Genes are given as human symbols even where the study used another organism, and not in the table's order.

Column: OMCL2022-8002566.nxml--Antibody
Genes (6): NOX4 SENP1 SMAD4 SOD2 SUMO1 UBE2I
